Source: Rummagene, which extracts columns of genes from supplementary tables. Genes are given as human symbols even where the study used another organism, and not in the table's order.

Genes (7): PER3, PER1, PRF1, PER2, TIMELESS, BMAL1, CLOCK
Column: main.nxml-Table_2-Unnamed_0

Genes (19): CSNK1A1, PRKAR1A, PRKAR2A, PER1, CLOCK, BMAL1, CREB1, MAT2A, CAMK2D, AANAT, PER2, PRF1, CREB3, MAPK1, TIMELESS, PER3, OPN3, WEE1, CSNK1E
Column: main.nxml-Table_3-Unnamed_0

Genes (5): CD4, NCAM1, CD19, CD14, CD8A
Column: mmc1.docx-0-Marker

Paper: PMC11647478
